Paper: PMC4376710
Gene lists read by software from the paper's tables and supplementary files (Rummagene). Names were converted to human gene symbols, whatever the organism studied; row order is not kept.

Column: pone.0122464.s003.csv--gene; pone.0122464.s006.csv--gene
Caption: size in each group, we list local eQTL pairs from the subgroup analysis in **S2**  A list of top identified eQTL genes overlapping with genes associated with any trait in the GWAS catalog.(CSV)  Click here for additional data file
Genes (421): TCL1B SDR39U1 UFD1 PDE6D ZDHHC13 SEC31B RCC1L ANKRD55 SPTLC1 WDFY3 LILRB3 LIAS GSDME EGLN2 LRRC8A PDS5B SNAP29 RELL2 ZCCHC3 GAR1 PLAA KCNIP3 SLC24A4 SH3BP1 MPZL2 ABTB3 UGGT2 ITGB2 OGFOD1 TAP2 SNX14 KRT1 GFOD1 NFKBIE DPH5 MRPS21 GTPBP2 GUCA1B CPSF2 MEPCE RFWD3 BST1 MRPL2 SLC39A3 TP53I13 PIP4K2A DUSP14 PYGM COX17 STX2 ZNF831 IQGAP1 WDR90 ITGA5 CDC42EP4 PLPP6 TCEA3 RAP1GDS1 UPF3A ITGB1 TFIP11 NDUFC1 NRBF2 PRDX5 ANKRD16 CLEC10A RBCK1 NAGK TMEM140 RPS14 TTLL12 ANKRD11 NLRP8 JPH2 WLS MICU2 PIK3IP1 TRA2B CERS5 PNPLA6 OPA3 TBC1D31 PRKCH IL23A ARRDC4 PLEKHB2 POC1A TPPP3 COMTD1 GET1 SPRY1 MCM6 PTS SMYD3 ZFYVE19 PLA2G7 NIN FOLR3 RPS15 KLHL27 BUB3 SLC46A2 PRRG4 TNFRSF10D POLDIP3 EXOSC9 ALS2 NAALADL1 RDH5 ITGB7 OSTF1 TSPAN14 AHCYL1 SLC11A1 ZNF324 NOP10 PARP15 BLM GOLPH3L SYNJ2 ALOX12 SYTL1 HNRNPU RASSF4 PDHX HNRNPL TRIM41 OGG1 AKR1C4 STEAP4 HSD17B12 NAA38 PLAUR CRYZL1 TMC8 CBLN3 HSPBAP1 ZBTB43 PARP11 SYS1 ZDHHC11 KCNN4 DDR1 ELMOD3 HK2 ZNF234 SNRNP70 CAPRIN2 TMEM38B CAMTA2 PHACTR1 CDC25B PGP ATG14 TRAPPC2L PCYOX1L SCML4 ABCA7 GOLGA8A CAPN7 EIF4E2 MAK KDELR2 OSGEP CD81 TRIM39 GZMK HSPA1B CAMLG SH3YL1 CRACR2B STRADB DHX16 CLRN1 CD160 MTERF3 ENDOG ESD DNAJB14 VAMP1 INSIG1 KIAA1191 CUBN SRPK2 NARS1 PLXNC1 ORMDL3 HOOK3 EPHX2 SLC45A3 RNASE6 PTGR3 ZNF766 MASTL NAGPA MPRIP TMEM62 H3C4 DCAF4 SERPINE2 PHACTR4 LY86 ZDHHC19 RILP HMOX2 PYGB SNPH SYTL2 OVGP1 SIPA1 UPB1 DAPK1 CCL3L1 BRD7 BAK1 TBC1D3I ABHD6 CPT1B NLRX1 FBXO31 SUPT16H ARHGAP19 BUD23 SLC43A3 RAD21 BUD13 MRPL44 TRIM52 TTC32 NMT2 ABR BEST1 ST6GALNAC6 ARHGEF35 CYTH2 ZNF792 TTLL1 AGMAT GGPS1 HPCAL4 CTSC ADORA2B IFI27L1 NUDT5 CEPT1 DUSP23 CRYL1 ARHGAP9 PPP3CA TMEM208 UTP4 CYTH3 TBC1D20 ZNF763 TRIOBP XKR8 JAK2 CHMP4A UBR7 FLT3LG FCGBP CYTIP GGACT EMC8 GGCT ZNF580 WDR41 FXYD5 SBF2 GOLGA8B SATB1 DHRS4 UBE2E3 BCL2L1 NMNAT3 MX2 NOTCH4 CHMP1B DYNLT1 GNB1L XTBD1 HEATR6 EIF4E3 COPS3 SPRN PAPSS1 HRH1 TMED1 ARK2C NFIX NUP50 LIMK2 HP HNRNPA2B1 ZFHX3 LY6E CC2D1B SLFN5 NDUFS4 SNX19 GGA2 TRIM33 CRIP2 NACA2 SLC25A42 HPS1 TOMM34 GTPBP10 UBALD2 DGKQ FCGR2B TDRD7 CHMP5 LACTB2 PTGS2 RAD1 CASP5 CD151 CSF2RB MT1A SON YAF2 CDCA4 NET1 GLIPR2 LY9 FAM89A GPX7 RTN3 BCL2L13 PRDM2 UGCG SEC24B BNIPL TTC19 AACS DDX60 WDR55 VAMP2 TMIGD2 HLA-DMB TMEM181 LILRB1 STMN3 PIK3C3 MT1F ARNT STK4 SYPL1 TAB1 LAX1 MAP6D1 KDM4B SPRYD4 ICA1 SOCS1 TRIM4 DUS2 ZNF444 FNTB JOSD2 UBB SAMD9 ERO1A DNAJA1 SLF1 B4GALT4 MRPS18B ITIH4 CYB5R1 EXOC5 LNPK SOCS3 RPAP2 GDPD3 PRMT2 RYBP ATP13A2 PNPLA7 HNRNPH1 BIN2 ZNF384 LPAR2 MED28 KIDINS220 XRCC2 RAB1A ZNF417 BBS10 RNASE4 ZNF696 SYNGR1 MT2A DHX32 H3C10 FBXO21 UCP2 CDRT4 TCP1 RFX2 KIF1B GJC2 KIR3DL3 NGDN LHFPL2 WDTC1 MON1B IFITM1 PHB1 LIMS2 PCTP RAX2 SRGAP2 VPS25 ROBO3 MT1E USP48 TRPV1 ABRAXAS2 EIF2B2 ZBTB44

Column: pone.0122464.s005.csv--gene
Caption: subgroup analysis in S2 and S3 Tables, and list case-specific and control-specific eQTLs in **S4**  A list of significant local-effect eQTL pairs in cases under FDR < 0.1.(CSV)  Click here for additional data file
Genes (465): MAD2L1BP GAPT NSUN5 GEMIN6 SCMH1 IDO1 EIF6 DHX29 RAB11FIP4 LRRC14 ING1 NOC3L NSUN7 PMP22 SDSL TAF1L IGLL1 ZNF429 HSCB CREB5 RAC2 ATP2C1 NUCB1 ALDOB MUTYH GBP1 VRK3 HNRNPM ANKRA2 RBM43 SIGLEC6 HLA-F EZH2 PTMS NUDT9 ZNF549 RETN NEURL2 SAR1B UQCRH TGIF2 AGL SLC71A2 CHI3L1 CFAP45 PLPP1 GRINA SECTM1 FBXO28 HBA2 UBASH3A MGA ALDH3B1 PKN1 DIP2C SLC25A3 NDUFA6 PPM1K FDPS DBNDD1 LY6G6F TMBIM1 TMEM51 TNFSF4 EIF4A3 BICRA WDR20 CMTM3 PRKAG2 C3AR1 MR1 MARCO SCAMP1 XAB2 IFI27L2 KBTBD7 RALGAPB TTC7A DCUN1D3 ADGRE3 VPS26A MCTP1 KAT6A ZNF654 HPSE RHOT1 LEPROT SMOX BARD1 ATP13A1 HNMT ZNF394 LRR1 GOLPH3 DGCR6 SLC66A2 ITPRIPL1 RNF34 GOLGA7B SPHK2 AKIRIN1 SLC35B1 RAB6A HACE1 SNRNP27 GBP5 MAP7D1 RPL36 DXO DYRK1A ATG7 LILRA6 CTIF BCL10 CYP27A1 BACE2 SNAPC1 RNF135 CLP1 RHBDD1 FCRL3 SP140L TSSC4 PPIE TBL2 GDF11 GGT7 GALNT11 LGR6 SEMA6B STOM PGS1 ALPK1 PTCD2 IFI27L1 POLG2 RALY EIF4H SLC25A29 SEC24C DNM1L CCT5 RTL6 SIRPG FOXRED1 ADAMTSL4 NDUFS1 BCS1L CHTF8 UBE2C ROCK2 ITCH YEATS2 SCAPER LSM3 PROK1 SLC67A1 HSD17B11 CACNA2D4 CEBPA UQCR10 CYTH4 KYNU MAU2 RUFY3 SNX13 PCYT2 TAF1C CHML FCER2 ADSS2 TGFBR3 PDSS1 PRAM1 RUNX1 ZNF416 CARHSP1 PPP4R3A TBC1D3B KLHDC2 SLC25A26 MS4A6A YJU2 SLC25A51 RGS19 SIRT5 TM9SF4 HBQ1 NDC1 UBQLNL PTPRN2 ERICH1 CCNK CLASP2 MEI1 NDUFA10 HIF1A PRICKLE1 MFSD1 CEP104 PAAF1 SLC37A1 RAD23B HLA-E SRXN1 TBCA CD36 MALT1 ENTPD4 EIF4EBP3 LYST KIAA0232 CAPZA2 IFT38 GSR KLRD1 NLRP2 MAPRE2 PTPN22 HSP90AB1 DNAJA3 TMEM14C LTN1 ZNF385A GP1BA VCL PRMT1 RERE PTGS1 RMND1 NT5E LRRC8C RETREG1 ARRB2 EIF4A1 PIK3CB HCK RBSN HINFP HGS CAT SPIN1 SCYL2 TSPO UBTD1 VPREB3 TPP2 FPR1 CAPN12 MTMR6 SCO1 NDUFB5 UBR2 ZKSCAN1 PPP1R8 CREB1 MKNK1 LOC728743 SLC14A1 MEGF9 SFT2D2 C1RL ST7 CTSZ GRWD1 ZFAND2A TMEM60 ACVR1 CMTM7 CNOT7 SMARCAL1 PDCD4 H2BC5 ACIN1 RIOK2 CTSW AGGF1 ADGRG1 LILRA3 RNF213 KCTD20 ENTPD5 CEP192 TCP11L2 RFC4 PXMP2 MBTPS1 ANKRD33 PCM1 CPNE5 HSPA8 POLR1D HTRA4 DHRS9 OAT RPL18 RPUSD3 ZBED4 NRIP3 GNLY GNA15 SIGLEC5 DDX1 TRMT13 BRSK1 GNA12 PIAS4 TPRA1 ZNF841 YTHDC2 RRP12 FUCA1 MRM3 WIZ COIL PRICKLE4 PAQR8 RAP1A RAB43 SIRPD NUSAP1 UTP11 CCDC24 OAS2 CHTF18 BBS2 PECAM1 COX4I1 LAT2 RHBDL2 RECQL HEBP2 DNLZ UBE2E2 ZNF200 CLTB TUBB6 FAM120B RREB1 CCDC66 UBQLN1 SLC68A1 TRIM66 BCAT2 ABCC5 MRPL57 DCAF6 CTU2 TNFSF14 NDUFB7 ITLN1 SLCO3A1 ABCG1 PUF60 ZNF721 CNN2 PRPF31 EXO5 BNIP1 MPST MTFP1 GDAP2 HLA-G FKBP1A DCLRE1C CWC25 TSHZ2 ART1 PHF19 LRIG1 ARRDC2 CYB5R3 TTI1 PLLP PDCD5 HAUS8 SIGLEC9 RUVBL2 EAPP MSH3 SLC16A3 ACTR6 PRR5 GADD45B CYB5R5 PTTG1IP ZNF76 MRPS25 ZXDC ANKS3 EEF1G CAMSAP1 CD37 AP2S1 CRLF3 VPS37A TCAF1 UBA7 TUBB NEIL2 TBC1D1 FCGR3B UTP6 PARVB QKI OSBPL3 OVCA2 HIVEP2 EIF3F GGT1 VSTM1 MDH2 ZRANB1 NAAA ANXA11 TLR10 ROGDI ARHGDIA NPFF C1QTNF6 U2AF1L4 PSMA1 PSMB9 CCSER2 SERPINB6 TNFAIP1 FHIP1B PIDD1 UBA52 TCP11L1 NICN1 KIAA0319L SURF1 PDIA5 SLC39A11 FAAH GNL2 ZBTB14 UNC45A ATP2B1 TMEM42 TRAF2 CELA1 MIEF1 UCP3 CLASP1 TXNDC5 NHLRC4 CMIP NAPRT TPMT PARP3 RAB3IP KCTD21 PARL TNFRSF17 NUDT7 TBC1D14 INVS UBE2Z DHRS12 HAUS4 CUTA ETFB NLRC5

Column: pone.0122464.s004.csv--gene
Caption: each group, we list local eQTL pairs from the subgroup analysis in S2 and **S3**  A list of top identified eQTL genes overlapping with genes associated with asthma-related traits in the GWAS catalog.(CSV)  Click here for additional data file
Genes (710): FDFT1 ATP5MC1 AFAP1 MAN2C1 ITGB7 DYNLT1 PRRG4 UPF3A IKZF1 SEC24B ABR WDFY3 COMMD2 EIF5 TMEM204 ZNF384 TMEM80 AACS CRYZL1 WDR90 ZNF763 USP36 PRMT2 MRPS18B WAC KDELR2 BTN3A2 DNAJB14 PPFIBP2 CNTNAP2 EIF2B2 LST1 TAP2 PYGM CYTH2 B4GALT4 CASP5 ZCCHC3 LIMK2 DGKQ MASTL PLEKHB2 ATG14 RPS14 MED28 UCP2 B3GALT4 EEF1AKMT3 WDTC1 JUP MYOM2 DUSP23 SLC24A4 DDT RNF181 LPAR2 FNTB SERPINE2 VAV3 ZNF580 MARCHF1 CTSC CRYBB2 PRKCH RAX2 PLAA CSF2RB ORMDL3 RDH5 GSDME MT1E NMRAL1 HSPBAP1 PLAUR CLEC12A HERC2 SIDT2 GFOD1 H3C4 SVBP EIF5A TMIGD2 RFWD3 PLA2G4C LAX1 FKBP14 NT5C3A LPCAT2 PF4V1 GGPS1 DDX60 KCTD10 PAPSS1 SYTL1 TBC1D20 LIMS2 THUMPD2 RPAP2 GGACT WDR48 MRPL53 ADK TRIM4 SCML4 CTSF MRPL52 GSTM3 SLC39A3 ARHGAP19 NBPF14 HMOX2 GRHPR AAGAB ARHGAP9 ZNF589 PDHX CYB5R1 ACCS RAB24 ZBTB44 GCAT LRRC8A TSPAN14 FGD2 DHX32 TMED1 PHF5A PASK PIP4K2A DCTN5 HFE FOLR3 RTN3 SNPH NARS1 CPT1B SNRNP70 DHRS4 PHACTR1 ZNF641 XTBD1 ARRDC4 NOP10 MRPL44 UBB XRCC2 MTHFR RELL2 ELMOD3 NDUFS4 CMBL GOLGA8B KRT72 GALNT4 CPNE1 KLHL27 IL18RAP NGDN KMT5C ARK2C SYPL1 GSTT1 TIMM10 GUCA1B RRP7A NAPSA GAA ARHGEF35 LY86 SRI SNRNP48 MYOM1 NT5DC3 CAMLG PVALB SMYD3 LAMA5 ZHX2 BCL2L13 TIPRL FBXO21 TRA2B CAPRIN2 OPA3 TTLL12 TMEM50B AMFR PTGR3 TFCP2 INPP5E LGALS2 ATP23 ATP5IF1 UBE3C HOOK3 VHL TCP1 TRPC4AP ICA1 SON AKAP10 ABRAXAS2 NOTCH4 NAALADL1 CDRT4 UPB1 EPHX2 NLRP8 BLM PPT1 ZNF324 P2RX4 EXOC5 HSPA1L FPR2 ARHGEF19 TBC1D3I GNB1L WLS WDR41 GPX7 CRIP2 ANKRD55 PLA2G7 GAR1 LCLAT1 RPS20 SMG5 CLEC4C ARL17A PEX6 ABHD6 MICU2 DIP2A SH3BP1 MICA SPATA20 PCYOX1L HABP4 OPRL1 GLIPR2 SLC25A16 NMT2 SIGLEC7 BBS10 SLC11A1 MT1F IQGAP1 MAK IFI27L1 MRPL2 NT5C3B SPSB2 LSG1 ZFHX3 TTLL1 AMY1A MPPE1 STEAP4 MPRIP SNX19 CPSF1 UBALD2 TUBB2A ANKRD16 SLF1 COMTD1 PRDM2 NLRX1 SPRYD4 DDX11 MAP6D1 TMX4 NMNAT3 GSDMB LILRB3 ZP3 OSTF1 GSTM4 POLR1H IFT27 FCGR2B FBLN5 IRAG1 TTC19 PARP11 GGCT GDPD3 ABCF2 PDE6D SAMD9 KIR3DL3 PARM1 RAP1GAP ESD S100P CBLN3 ACOT4 RPS15 RPL14 CBR3 NT5M HSD17B12 SLC25A42 PGP MGST3 PLXNC1 VAMP1 HEATR6 HNRNPL AFG2B CHURC1 HMBOX1 BID PDS5B RBPMS2 RYBP TTC32 KRT1 SYNE2 RBCK1 PCTP ZNF792 ALOX12 TRPV1 TRIM52 LYZ BAK1 HPS1 TRIM33 DAGLB CLEC10A SPRN LY6E SLC25A1 STX2 ITGB2 DNAAF11 KCNN4 PLPP6 KIF1B IL16 PHACTR4 ZNF696 PGGHG TP53I13 DDR1 AHCYL1 TM2D3 CCL3L1 SYTL2 TCEA3 MON1B CD81 ABTB3 HLA-DMB COX17 ZNF417 SLC36A1 RAB1A GTPBP2 NAGK CERS5 DUS3L ATRN ENC1 SCGB3A1 IRF5 H3C10 RILP ZFP90 DUS2 CHST13 ITGB1 FLYWCH1 NUDT5 SPIB TUFM FLCN CLRN1 GM2A ZC2HC1A BCL2L1 LHFPL2 EIF4E3 CEBPZ SLC43A3 SHMT1 BST1 RAD1 MTRF1L HOXB2 MT1A TMEM38B EMC8 ZDHHC11 NOD2 PMM2 KRIT1 PNPLA7 DAPK1 SEC31B CDKL1 TOP1MT LILRB1 EGLN2 FCRL6 FLT3LG PARP15 TMEM140 CUBN PILRB GOLGA8A TMEM208 PRDX5 CD93 ZNF766 PAM ZSWIM7 SDR39U1 DNM3 DIDO1 SRP14 CAMTA2 ITGA5 CD151 DUSP14 SIPA1 SLC41A3 BIN2 VAMP2 AIG1 TFIP11 PHB1 SBF2 WDR55 BUB3 DSTYK RASSF4 UTP4 PTS PLAAT3 HLA-DRB4 DPH5 USP10 TMEM176A GJC2 IGHMBP2 NBL1 OGG1 ADORA2B LY9 TESPA1 SLC45A3 CEPT1 TRAPPC2L POLR2J TMPRSS9 OGFRL1 OAS1 ANKDD1A COL18A1 RER1 YAF2 VPS25 HLA-DRB3 NR2F6 JPH2 QDPR F2RL1 TRAPPC6B NET1 DDX17 SMG7 USP48 CDK5RAP2 RNASE2 CD160 ERO1A CAVIN3 CHMP4A YWHAZ CORO2A RNASE6 VNN1 LIAS UGCG RNASE3 POMC OVGP1 TFG ERAP2 ANKRD11 KIAA1191 MRPL43 CYTH3 THEM4 SCLT1 ELAPOR1 ALMS1 BRD7 RFX2 RNASE4 MCM6 SLFN5 CHCHD2 TBC1D31 HNRNPU COPS3 NIN MEPCE SOCS1 FCGBP SATB1 OSGEP ZBTB43 BCR ZNF831 ENDOG TPPP3 AKR1C4 NACA2 SIRAL2 SPRY1 HK2 OGFOD1 GET1 TAGLN METTL21A CDC25B ZFYVE19 FBXO31 BUD13 EIF2AK1 JAK2 ZNF234 NFKBIE ITIH4 POLDIP3 SYS1 SPNS1 GIT1 HMGN1 FXYD5 IQCN SFXN4 CRYL1 PYGB PSD4 SPG7 PNPLA6 CRACR2B JOSD2 EXOSC9 HLA-A PTGS2 TRIOBP VARS2 ACKR1 TMUB2 HRH1 IPO8 STAT6 MX2 LEMD3 FCRL5 IFITM1 PPP3CA SNX14 POC1A MEFV EIF4E2 MRPL45 GZMK VASH1 RAD21 KDM4C ZDHHC19 FBXL5 SUPT16H LINS1 RAP1GDS1 UAP1L1 TNFSF8 CPEB4 SNAP29 TCL1B IL23A N4BP2 CHMP5 SRGAP2 RCC1L UTS2 GGA2 CDC42EP4 ROBO3 TDRD7 FAM89A H6PD NUP50 APOBEC3F LRRC25 NECTIN2 TMEM181 NAGPA TM7SF3 SYNJ2 ACER3 MPZL2 SOCS3 ABCA7 GOLGB1 COQ8A ZDHHC13 DNAJA1 XKR8 TOMM20 LACTB2 ACTA2 HLA-C TMEM9 HLA-DQB1 CIB1 SF1 TMCC2 TNFRSF10D FZD3 PRKAR1A GRAMD4 HIP1 NRBF2 BRWD1 RPS23 DCAF4 NUDT2 MT2A CARD8 MBP GTPBP10 GOLPH3L KLF6 NAA38 KCNIP3 SH3YL1 HSPA1B ZNF444 RPS26 RUNX2 ARNT TMC8 NSG1 INSIG1 SLC46A2 MXRA7 STK4 ATP13A2 SYNGR1 TAB1 GATC NDUFC1 CYTIP PIK3IP1 CPSF2 RPA1 TRIM39 MTERF3 CHMP1B CMTM8 MRPS21 CDCA4 ICE2 CDK5R1 UFD1 STMN3 CC2D1B HP CD300C DHX16 HLA-DPB1 PIK3C3 ST6GALNAC6 BAG5 LYSMD4 TOMM34 ALS2 BEST1 HNRNPH1 TMEM62 FN3KRP IGFLR1 UBE2E3 UGGT2 SPTLC1 TRIB3 STRADB TRIM41 BUD23 KIDINS220 AGMAT NFIX LNPK KDM4B CAPN7 SRPK2 BNIPL PAQR6 UBR7 MTRR HNRNPA2B1 HPCAL4
